Paper: PMC12291249
Gene lists read by software from the paper's tables and supplementary files (Rummagene). Names were converted to human gene symbols, whatever the organism studied; row order is not kept.

Column: 11658_2025_Article_765.nxml-Table_2-Gene_name_s
Genes (44): ELAVL4 MAP1A TSPAN7 L1CAM STMN2 TUBB3 SYN2 STMN1 SYN1 MAP2 BDNF CRMP1 STMN3 NES STMN4 HOMER3 ELAVL3 CALB1 GFRA1 GAP43 INA BCL2 NCAM1 NEFH CALB2 PVALB NEFL RELN PICK1 SYP SCG2 UCHL1 MAP1B SYT1 GPC2 VGF FYN GPM6A SNAP25 PLCXD3 ELAVL2 GLRA2 HOMER2 NEFM

Column: 11658_2025_765_MOESM2_ESM.xlsx-Arkusz1-Unnamed_1
Genes (280): FGF2 CRLF3 HOMER3 GK S100B CCT8 DPPA2 SCG2 OPCML ALDH1A1 ATP1A3 PLEC EPS8 KRTAP26-1 CNTFR HOMER2 FGFR3 CASP14 DNMT3B LDHB LENG8 GNL3L SIN3A GLI3 ANK2 NFASC ACOT11 KRTAP16-1 TMEM151A NEFL HTRA1 ELAVL3 NRP1 SNN ASPNAT SYN2 SAP30BP GLRA2 THBS2 EPHX2 FBXO2 RACK1 ADK PC SOX3 RFX4 SIRPA BIN1 SYNPO2 PDLIM7 GLUL TSPAN7 STMN1 RELN NES PADI2 BDNF NFIB NOL9 CRMP1 GLDC LIF DST RSPH1 GJA1 F3 ING4 NDEL1 CLIP1 ABHD17C NDRG2 TLR3 RHOU TMX2 LMNB2 EPPK1 DHRS3 EDIL3 FER PNN TGFBRAP1 SPOCK1 NFIC PSD2 ATP1A2 NFIX ABCA2 ZBTB35 USP10 ALDH1L1 SPARC KRTAP3-2 CLU S100A8 GSTM3 ALDOC SLC1A2 GRIA2 MARCKS LYNX1 INA KCTD13 TNC PRODH PPP2R2C SELENBP1 GPC2 ATP2B2 MAP2 NAAA LDLRAP1 TNFRSF12A CKB STMN2 UCHL1 ATP1B3 APLP1 PROM1 MAOB HSDL1 SYN1 EVL MMP14 PBXIP1 MSX1 GSN NEFM KRT18 JUP GDF3 SYNE1 TSPAN4 SMARCA2 SYNC SESTD1 MDN1 CLK3 WASF3 ATP1A1 HOPX PVALB BCL2 NFIA SNAP25 NUDT3 EIF6 DIXDC1 GSTM1 CNN3 TUBB3 FYN LSAMP MAP1A SCG3 SYP PFKP CRYAB BCAS3 SYNGR1 SMG7 TLK2 CALB1 CALB2 CCP110 PJA2 EZR PKN2 ACSL6 SYNJ2 QDPR GNAO1 ETV4 CYP1B1 NOTCH2 PKP1 NTRK2 CD9 CNP ZDHHC2 GAP43 PICK1 SLAIN1 PRNP CLMN CD44 NOTCH3 GPM6A FAM167A RNF13 STMN4 SALL4 NCKIPSD PYGM LIN28A CEBPD TMOD1 GAS6 SEZ6L2 OLFML1 KRTAP24-1 KRTAP11-1 VIM IFFO1 LAP3 RPH3A PKP2 MAP1B EXD2 CASKIN1 TOP2A CADM2 ZBTB20 TPPP DDX60 PHLDB2 MICAL1 HSPB1 KIF2C GFAP GFRA1 UPP1 PDK2 HSP90AA1 SLC17A6 DSP VGF TGFBR3 ATP1B1 SLC6A1 SOX2 SYT1 TGFBR2 NCAM1 ELAVL2 LMNA SLC27A1 GNG3 KRT32 DPPA4 NEFH TGFB2 FGF1 STAT3 SYNE2 PRDX6 NANOG CNN1 NDOR1 PYGB KRT6B APOE PLCXD3 ACSL3 FAH PFDN5 RNF130 NEBL DTNA HPCAL4 S100A1 CLDN11 SPARCL1 GPRC5B SYNM SLC20A1 FABP7 TUBA4A FMN2 CARMIL2 OAF L1CAM PAX6 C4B SLIT1 HS3ST1 LMNB1 FBXO44 ELAVL4 KCNK1 STMN3

Column: 11658_2025_765_MOESM6_ESM.xlsx-Arkusz1-Unnamed_8
Genes (125): KCNA6 PACC1 SLC26A11 SLC6A17 NLGN2 SLC12A2 SLC7A14 SLC6A15 ATP1A3 SLC20A1 GRID1 CLNS1A SLC44A5 VTI1B SLC39A7 P2RX3 PICK1 PRKACA PPP3CC CNTNAP2 SCN3B PKD2 PSEN1 KCNK18 SLC38A10 HCN3 CAMK2D SLC32A1 CNNM2 OSTM1 KCNAB2 KCNN3 SLC6A1 ATP1B3 SLC9A7 STIM1 SLC1A5 BIN1 FMR1 ANO6 PIEZO1 SLC12A9 STX7 APP YWHAH SLC38A9 AKT1 SLC16A4 FXYD6 NCS1 SLC1A1 KCND2 GRIA4 SLC66A2 SESTD1 SLC39A9 SLC1A2 GLRA2 SLC38A2 CLIC4 STX1A CLCN7 GABRB3 PDE4B NRCAM AKAP5 GRIA2 SLC9A6 PANX1 ATP2B2 SLC5A3 SLC8A1 SLC18A3 SLC9A1 ABCA2 SLC5A6 KCNIP1 SLC4A7 CACNB1 KCNK1 ADGRL1 SNAP25 SLC2A1 SLC4A8 GPM6A NIPA1 KCNT2 CACNA2D2 CAMK2B DPP6 SLC35F1 CACNB3 CHP1 GABRA3 CLCN5 SLC67A1 SLC12A4 SLC20A2 SLC12A8 CACNA1E ATP1B1 SLC17A5 SLC17A6 TMEM63B ATP1A1 SLC38A7 CACNA1C SLC45A1 SLC1A3 SLC38A1 CLCC1 NRXN2 KIF1A CASK CLCN3 ITPR2 CLCN6 CACNA2D1 SLC23A2 PPP3CB SLC35F5 SLC12A7 CBARP CLIC6 CLIC1
